Paper: PMC8126991
Gene lists read by software from the paper's tables and supplementary files (Rummagene). Names were converted to human gene symbols, whatever the organism studied; row order is not kept.

Column: v1.xml-Table_1-Antibody
Genes (7): WT1, EGFR, ERBB2, SOX10, GATA3, PIP, AR
